Paper: PMC4459396
Source: Rummagene, which extracts columns of genes from supplementary tables. Genes are given as human symbols even where the study used another organism, and not in the table's order.

Column: supp_ddv128_ddv128supp.docx-1-3
Caption: Supplementary Data
Genes (15): PGM2L1, ANKK1, DNAAF5, FNDC3B, PKHD1, SETD1B, CTNNA3, GCAT, EFCAB13, AFAP1, CNTN5, TRIOBP, MLEC, DDX49, ACADS
